Paper: PMC5681897
Gene lists read by software from the paper's tables and supplementary files (Rummagene). Names were converted to human gene symbols, whatever the organism studied; row order is not kept.

Column: NIHMS869168-supplement-1.docx-2-Target_genes
Caption: experiments and outcome assessment. For a more detailed description of the methods used, see **supplemental Materials and Methods**
Genes (5): DNMT1 GAPDH HDAC3 MYC PPIE

Column: NIHMS869168-supplement-3.xlsx-table_signif_D1-2_txt-Unnamed_1
Genes (329): ACSL3 ADD3 ADM AGPS AIG1 AKT3 ALDH1L2 ALDH9A1 ALG13 AMPD1 ANKRD27 ANLN ANO6 ANP32E AP3M1 ARL6IP1 ARL6IP6 ARPP19 ASPM ATF2 ATL2 ATP11A ATP2C1 AZIN1 BARD1 BOLA3 BRI3BP BROX C12orf75 C16orf54 C1GALT1 C21orf91 C4orf46 CA2 CAMK2D CAPN2 CAPRIN2 CARD16 CAST CBLN2 CCNA2 CCNB1 CCSAP CD164 CD2AP CDC7 CDCA2 CDK1 CDK14 CDKN1B CENPE CENPK CENPN CENPU CEP55 CHAC2 CHMP2B CISD2 CLCC1 CMPK1 CNDP2 CNTN1 CPEB4 CREBL2 CRY1 CTDSP2 DARS1 DCBLD2 DCK DEK DENND1B DENND6A DEPDC1 DHFR DKK1 DNAJB9 DNAJC1 DNAJC13 DNAJC9 DNMT1 DONSON DPYSL2 DROSHA DSP DST DTL E2F2 E2F8 EAF2 ECT2 EIF1B ELL2 EML4 ETFRF1 ETNK1 EVI2B FAM111B FAM199X FAM204A FAR1 FBXO11 FBXO3 FBXO5 FBXW7 FEM1B FKBP1A FNIP2 FOXM1 FYN GAB1 GALNT7 GCH1 GLT8D1 GMFB GMPS GOLGA8N GOLT1B GOPC GPR160 GPRC5D GUCY1A1 H2AZ2 HACD3 HBB HBD HDAC9 HEMGN HIGD1A HIPK1 HK2 HMMR HOOK3 HYCC1 IL10RB IL15 IMPA2 IPO7 IQGAP1 IRAG2 ITGA4 ITGA8 KICS2 KIF14 KIF15 KIF18A KIF20A KIFAP3 KNL1 LAMP5 LBR LCORL LMNB1 LMO4 LRRC58 LYPLA1 LYRM7 MACROD2 MAD2L1 MAN2A1 MAPK1 MAPK1IP1L MAPK9 MASTL MBD2 MBNL1 MCM10 MDFIC MDM2 MESD MIB1 MIS18A MKI67 MORC1 MPC2 MPPED2 MSMO1 MTFR2 MTMR12 MYLK NCAPH NDUFA5 NEK2 NEK7 NGLY1 NHLRC3 NIPSNAP2 NRAS NUDT5 NUF2 NUP50 ODF2 OGFOD1 OGFRL1 OPTN OXCT1 OXR1 PAICS PAPOLA PBK PBX1 PCBP2 PGRMC1 PHAX PHLDA1 PHTF2 PIGF PIK3C2A PKP2 PLA2G12A PLA2G4A PLCB1 PLEKHA3 PLOD2 POLE2 POLR2B PPA2 PPM1B PPP1R12A PPP2R5C PPP6C PPTC7 PRDM1 PRKAR2A PRKAR2B PRPS2 PRR11 PRRC2C PSTPIP2 PTGES3 PTPN11 QSER1 RAB30 RACGAP1 RAI14 RAPGEF5 RB1 RBMS1 RDH11 REEP3 RGS2 RHNO1 RNF11 RNF168 RNF6 RRAGD RUBCN RUNX2 RWDD1 RYBP S100A10 SAXO6 SCOC SELENOP SHCBP1 SHROOM3 SINHCAF SIX1 SKA2 SKIL SKP2 SLAMF7 SLC1A4 SLC25A36 SLC35B4 SLC39A14 SLC7A6OS SMAP1 SMARCE1 SMC2 SMC4 SMCO4 SNAP23 SOS1 SP100 SP3 SPEN SPTBN1 SRI SRP9 ST3GAL6 SUB1 SULF2 SUN1 SYNCRIP SYT1 TAF9B TANK TCERG1 TCF12 TEX9 TFAM TGFA TGFBR2 THEMIS TLE1 TMA16 TMCO1 TMEM38B TMEM69 TMX4 TNFAIP8 TNFRSF17 TOP2B TPD52 TPGS2 TPX2 TRAM1 TRIP12 TRUB1 TSPYL1 UAP1 UBE2G1 UBE2Q1 UBE2T UBLCP1 USP38 USP42 USP48 VPS37A VWA8 WSB1 XK XYLT1 YY1 ZBTB38 ZNF367 ZNF791 ZNF92 ZWINT

Column: NIHMS869168-supplement-3.xlsx-table_signif_D1-2_txt-Unnamed_7
Genes (23): AMMECR1 BKGD BRWD3 CAND1 CDKN1A CLEC2B CXCL10 FTL GLS2 IFITM1 LAMP3 MAP4K4 OSTM1 RPL31 SERINC5 STUB1 TDO2 TEX19 TGIF1 TIA1 TIAM1 TRIM22 WWOX

Column: NIHMS869168-supplement-2.xlsx-table_signif_H4-5_txt-Unnamed_1
Caption: < 0.001, log fold change > 0.5 in HDAC3-knockdown cells compared to control cells (**Table S5**)
Genes (367): ABRACL ACTR3 ADD3 AGPS AIDA ALDH1L2 ALG13 AMD1 ANP32E ANXA2 ANXA5 APOBEC3B ARFGAP3 ARL4C ARL6IP6 ARL8B ARPP19 ASAP2 ASPM ATP11B ATP6V1D ATP8B2 AZIN1 B3GNT2 BARD1 BCL2 BEX5 BIRC3 BNIP3L BRD3OS BROX C12orf57 C3orf38 C4orf46 CACUL1 CAPN2 CARD16 CASP1 CAST CAV2 CBLL1 CCNA2 CCSAP CD164 CD2AP CD59 CD63 CD9 CDC23 CDC27 CDC42 CDC42SE1 CDC7 CDCA2 CDKN2AIP CENPE CENPK CENPW CHML CHMP2B CLIC1 CMTM6 COL4A4 COP1 CORO1C COX6A1 CREBL2 CRY1 CSGALNACT2 CTBS CTSO DAAM1 DCK DEK DEPDC1 DERA DHFR DLGAP5 DMXL1 DNAJC3 DNAJC9 DNMT1 DOCK8 DPH6 DPYSL2 DYNC2I2 E2F8 EIF2A EIF2AK3 EIF2S1 ELL2 ELMOD2 ELOVL6 EMB EMP3 ESRP1 ESYT2 ETNK1 EXOC5 FAM111A FBXO11 FBXO5 FECH FEM1B FGFR1OP2 FIGNL1 FNDC3B FNIP2 FRYL FYN G3BP2 GAB1 GALNT3 GALNT7 GAS2 GBP1 GBP3 GCH1 GLIPR1 GLUL GORAB GPRIN3 GUSB HACD2 HAT1 HDAC3 HDHD2 HEMGN HIPK1 HLA-DPA1 HLA-DRA HPS3 HSD17B12 HSPA13 IFNAR1 IFT25 IFT80 IL15 IMMP1L IQGAP1 IQGAP2 ISG20 ISOC1 ITGA4 ITGA8 ITGB1 ITGB3BP ITPRID2 JADE1 JAKMIP1 JUN KCTD1 KIF15 KIF18A KIF20A KLF10 KLF6 KLHL5 KLHL7 KRCC1 LACC1 LAMP2 LANCL1 LGALS1 LGALS3 LRP8 LRRC57 LYRM1 MAD2L1 MAMDC2 MAP3K5 MAP7 MAPK1 MAPK1IP1L MAPK9 MARCKS MASTL MBD2 MCM10 MDFIC MEGF9 MGST1 MINDY2 MLH1 MOB1A MPDU1 MRPL9 MSI2 MTFR2 MYBPC2 MYL12B MYLK MYO6 NDFIP2 NDUFA5 NEK7 NEMP1 NETO2 NFE2L2 NHLRC3 NIPSNAP3A NRAS NTAN1 NUCB2 NUCKS1 OGFRL1 OPTN OSBPL9 OXR1 PABIR2 PAK2 PAPSS2 PBX1 PCMT1 PHKB PHLDA1 PHTF2 PIK3C2A PJA2 PKP2 PLEKHA3 PLOD2 PLP2 PLSCR1 PM20D2 PMAIP1 POLE2 PON2 PPHLN1 PPIC PPP1CB PPP3CA PRKRA PRNP PRR11 PSIP1 PSMC6 PSTPIP2 PTEN RAB11FIP1 RAB18 RAB28 RAB30 RAD21 RBL2 RCAN3 RDH11 REEP5 RELL1 RGS1 RIT1 RMI1 RNASEH2B RNF168 RNF19B RPN2 RRAS2 RUNX2 RYBP S100A10 SAP30 SAR1B SCD5 SDCBP SEC11C SEC24D SEC61A1 SEL1L SELENOK SERPINI1 SESN3 SETD7 SGCE SH3BGRL SHTN1 SKA2 SKP2 SLC1A4 SLC25A24 SLC35F5 SLC41A2 SLC71A2 SLC9D1 SMC5 SMCO4 SNX6 SOAT1 SOWAHC SPAG16 SPCS3 SPOPL SPPL2A SPRING1 SPTLC1 SQLE SSR1 SSR3 ST8SIA4 STAG1 STAT1 STMN1 SUCO SULF1 SUN1 SYCP3 TACC1 TAF9B TANK TBL1XR1 TCAF1 TCEAL9 TCF4 TES TEX9 TFAM THAP5 THEMIS TJP2 TK1 TM2D1 TM7SF3 TM9SF3 TMA16 TMCC3 TMED10 TMED2 TMEM45A TMEM64 TMEM87B TMF1 TMOD3 TMX3 TMX4 TNFAIP8 TP53INP1 TPD52 TRA2A TRAF3IP3 TRIB1 TSC22D1 TUBA1A TUBA1B TUBA1C TWF1 TXNDC15 UAP1 UBE2Q2 UBLCP1 UBQLN1 UBR7 UGDH UGT8 USP48 VEZT VPS29 VPS36 VPS37A WDR1 WSB1 WTAP XIAP YES1 YWHAZ YY1 ZFAND1 ZNF267 ZNF654

Column: NIHMS869168-supplement-2.xlsx-table_signif_H4-5_txt-Unnamed_7
Caption: < 0.001, log fold change > 0.5 in HDAC3-knockdown cells compared to control cells (**Table S5**)
Genes (6): BKGD CLDND1 LAPTM4A OSTM1 PALS1 ZBTB18
